Paper: PMC6437095
Gene lists read by software from the paper's tables and supplementary files (Rummagene). Names were converted to human gene symbols, whatever the organism studied; row order is not kept.

Column: fendo-10-00174.nxml--Target
Caption: hormone secretion (64). Here, we summarize the miRNAs that affect hormone secretion in GCs (**Table 1**)  GC secretes hormones related miRNAsCOX-2CRHFOXO1SF-1AromataseE2F1 and SF-1FOXL2SMAD4RBMS1
Genes (7): FOXO1, FOXL2, PTGS2, NR5A1, RBMS1, SMAD4, CRH
